Source: Rummagene, which extracts columns of genes from supplementary tables. Genes are given as human symbols even where the study used another organism, and not in the table's order.

Genes (5): BAP1, GAPDH, RING1, RNF2, USP16
Column: ppat.1013853.s006.docx-0-Gene

Paper: PMC12795459
